Source: Rummagene, which extracts columns of genes from supplementary tables. Genes are given as human symbols even where the study used another organism, and not in the table's order.

Genes (7): ABL1 OTUD7B PSMD14 STUB1 USP39 USP5 USP7
Column: v1.xml-Table_1-Enzyme_regulator

Paper: PMC13656084
